Paper: PMC12613671 (part 1 of 2)
Source: Rummagene, which extracts columns of genes from supplementary tables. Genes are given as human symbols even where the study used another organism, and not in the table's order.

Column: 40364_2025_Article_857.nxml-Table_2-Gene_name
Genes (32): ANXA8L1, ARHGAP6, C1QL4, CACNG4, CASP8, CDH1, CHGB, CHST4, COL18A1, CPA4, DLG2, DSC3, DST, EPPK1, FLRT3, GATA5, HS3ST6, HSD17B2, LOC728392, LOXL2, LRRC38, NEU4, NKX2-3, PKHD1L1, PPP1R9A, PRR15L, RFLNA, RMI2, SEMA3A, SEMA3B, SNAP47, SYT9

Column: 40364_2025_Article_857.nxml-Table_3-Gene_name
Genes (33): BCCIP, C8orf48, CNOT12, CPED1, DCHS1, DHTKD1, FMNL2, GCC1, HAS2, HOXD4, IL1R1, MIIP, MTCL2, MYO18A, NAA15, NCKIPSD, NGFR, PAG1, PDE4DIP, POSTN, PTGER2, S1PR2, SENP6, SLC25A18, SMPD3, SRPK2, TBC1D30, TRDN, TSC22D1, TTC28, UTP14C, ZC3H12C, ZFYVE9

Column: 40364_2025_857_MOESM1_ESM.xlsx-Table_S1-Unnamed_1
Genes (10): ACTB, ARHGAP6, FLRT3, FMNL2, GAPDH, GCC1, IL1R1, PPP1R9A, SNAP47, TSC22D1

Column: 40364_2025_857_MOESM1_ESM.xlsx-Table_S6-Unnamed_4
Genes (258): AGPAT3, AKAP6, AKIP1, AKT2, ALDH1A2, ALDOA, ANKRD30B, ANXA8, ANXA8L1, AOPEP, APCDD1, ARHGAP6, ARPP21, ASIC2, ATG2A, ATPAF2, BARX1, BCCIP, BCO2, BICDL1, BIVM-ERCC5, BMP2, BOK, BTG1, C1QL4, C2orf81, CABLES1, CACNA1A, CACNG4, CASP8, CCDC171, CCDC183, CCDC40, CCR7, CDH1, CDH23, CDH3, CEP170B, CFAP410, CHGB, CHST4, CLDN4, CLK3, CNOT9, CNP, COL18A1, CPA4, CRACDL, CRYAB, CSNK1E, CXCL12, CYB561A3, DCHS1, DEAF1, DENND1A, DLC1, DLEC1, DLG2, DSC3, DSP, DST, EDARADD, EEF1G, EFCAB13, EHBP1, ENTPD5, EPCIP, EPHB6, EPPK1, EPS8L1, ERC2, ERN1, EXOC3L4, EXTL3, FANCC, FAT2, FAT3, FCN1, FILIP1L, FLRT3, FMO5, FOXO4, FSAF1, GADD45B, GAL3ST2, GALNT9, GAS2L1, GATA5, GCOM1, GIMAP5, GNA14, GREM1, H2BC21, HDAC9, HEATR5A, HP, HPR, HS3ST6, HSD17B2, HTRA4, IGSF3, ING5, INKA1, ITIH5, ITPRIPL1, KCNA4, KCNB1, KCNH5, KCNN3, KCTD19, KIAA1549L, KIAA1671, KIF13A, KLF7, KLK11, KLK7, LAMA4, LOXL2, LOXL4, LRATD2, LRFN1, LRIF1, LRP2, LRRC38, LRRN4, LSAMP, MAMSTR, MAN2C1, MAP3K11, MAP3K13, MAP4, MBNL3, MED16, MFGE8, MGARP, MGAT1, MGAT4B, MLKL, MMP24OS, MSN, MTUS1, MUC16, MYO19, MYOCD, MYRF, NEDD4L, NEIL1, NEU4, NKX2-3, NLGN1, NLRP1, NMT2, NPFFR1, NPR3, NRXN2, NTRK3, OBSCN, OLFML2B, OPRK1, P4HA2, PAPPA, PCDH7, PCDHA7, PCDHB13, PCDHGA12, PCDHGB3, PCLO, PCYT2, PDE10A, PDE11A, PDE8A, PDXK, PDZD2, PEX26, PGGHG, PHYHIP, PIGC, PKHD1L1, PLA2G12A, PLA2R1, PLCB2, PLCE1, PLXNA3, PLXNB1, PML, PMS1, PNMA8B, PPP1R9A, PPP2R2D, PRG4, PRR15L, PRR3, PTCD1, PTPN18, PTPRA, PTPRE, PTPRQ, RAB18, RFLNA, RFX2, RGS8, RHOBTB2, RIPK4, RMI2, RTN3, SCARA5, SEMA3A, SEMA3B, SEMA3G, SEMA6D, SEPTIN9, SETD1A, SHANK2, SIM1, SLC22A5, SLC27A1, SLC9A1, SLC9A9, SLF2, SNAP47, SP9, SPTBN1, SRGAP2, STK16, SYNC, SYNGAP1, SYNPO, SYNPO2, SYT9, TAB2, TACC2, TCF21, THY1, TMC5, TMEM154, TMEM178A, TOE1, TPGS2, TRIM73, TSHZ3, TUG1, UNC5C, URGCP, USP4, VAMP3, VCAN, VSNL1, WDPCP, WNK4, WTIP, WWOX, ZNF292, ZNF571, ZNF574, ZNF773, ZNF827, ZNF844, ZSCAN16

Column: 40364_2025_857_MOESM1_ESM.xlsx-Table_S8-Table_S8_Differentially_expressed_genes_SAT_vs_OVAT
Genes (1145): ABCB1, ABCB4, ABCD2, ABHD12B, ACOT11, ACOT4, ACP3, ACSM3, ACTN2, ADAM12, ADAMTS16, ADAMTS17, ADAMTS18, ADAMTS3, ADAMTS4, ADAMTSL3, ADARB2, ADD2, ADGRB1, ADGRD1, ADGRG2, ADGRG3, ADGRG6, ADGRL3, ADH1C, ADORA3, ADRA2A, AFF3, AGRN, AJUBA, AKAP6, AKR1B15, AKR1C1, AKR1C2, AKR1C3, ALAS2, ALDH1A2, ALDH3A1, ALDH3B1, ALDOC, ALG1L2, ALOX15, ALPK2, ALPK3, ALPL, AMMECR1, AMN, ANGPT4, ANGPTL4, ANGPTL5, ANGPTL7, ANGPTL8, ANKRD13B, ANKRD30A, ANKRD30B, ANKS1B, ANLN, ANO3, ANO9, ANPEP, ANXA5, ANXA8, ANXA8L1, ANXA9, AOC2, AOX1, AP1G2, AP3B2, APLP1, APOB, AQP9, AR, ARAP2, ARC, ARFGEF3, ARHGAP44, ARHGEF16, ARHGEF25, ARHGEF4, ARL4D, ARNT2, ARSI, ARSJ, ART4, ASPG, ASPHD1, ASTN1, ATP1B1, ATP2B1, ATP7B, ATRNL1, AXIN2, B3GALT2, B3GNT7, B4GALNT3, B4GALNT4, B9D1, BAIAP2, BARX1, BCAS4, BCHE, BCO2, BEAN1, BEGAIN, BEX2, BHMT2, BICC1, BICDL1, BLID, BMP3, BMP5, BMP6, BMP7, BMP8A, BMP8B, BMPR1B, BNC1, BNC2, BOC, BRINP2, BRSK1, BTNL9, C10orf105, C13orf46, C17orf107, C1QB, C2, C3, C3orf52, C4A, C4B, C7, CA11, CA13, CA3, CABP1, CACNA1D, CACNA1G, CACNA2D1, CACNA2D3, CACNB2, CADM2, CALHM5, CAMSAP3, CAPN11, CARD14, CARMIL1, CARMIL2, CARNS1, CBLN1, CBLN2, CBLN4, CCBE1, CCDC107, CCDC110, CCDC120, CCDC170, CCDC40, CCDC74B, CCDC8, CCDC85C, CCL19, CCL21, CCL22, CCN4, CCN5, CCND1, CCR5, CCR7, CD200, CD207, CD244, CD248, CD300LB, CD300LG, CD36, CD7, CD8A, CD8B, CDC42BPG, CDCA7L, CDCP1, CDH1, CDH20, CDH23, CDH3, CDK18, CDK20, CDKL2, CDON, CELSR1, CEMIP, CENPW, CES1, CETP, CFAP119, CFAP20DC, CFAP43, CFAP46, CFAP54, CFAP57, CFAP91, CFB, CFI, CFTR, CGN, CGNL1, CHD5, CHDH, CHI3L2, CHIT1, CHODL, CHST4, CIDEC, CILP, CIMAP3, CLCA2, CLDN1, CLDN11, CLDN15, CLEC3B, CLEC4F, CLIC3, CLIC5, CLIC6, CLMP, CLVS1, CMYA5, CNKSR2, CNNM1, CNTN3, CNTN4, COBL, COL11A1, COL15A1, COL17A1, COL21A1, COL22A1, COL4A1, COL4A2, COL4A5, COL4A6, COL5A3, COL6A6, COL9A2, COL9A3, COLGALT2, CPA4, CPB1, CPE, CPM, CPNE5, CPO, CPT1C, CPZ, CRACD, CRACDL, CRB2, CRHBP, CRISPLD1, CRLF1, CRMP1, CSDC2, CSMD1, CSPG4, CSTA, CTHRC1, CTXN1, CXADR, CXCL1, CXCL14, CXCR2, CXCR3, CYBB, CYP26B1, CYP2A6, CYP2J2, CYP2S1, CYP39A1, CYP3A5, CYP4A11, CYS1, CYSLTR2, DACT2, DAPK1, DCDC1, DEFB132, DEPTOR, DES, DGAT1, DGAT2, DGKI, DHRS11, DHRS9, DIAPH3, DIO2, DIRAS1, DIRAS3, DISP1, DISP2, DKK2, DLEC1, DLG2, DLGAP2, DMGDH, DMKN, DMRT2, DNAH11, DNAH5, DNAH6, DNAH7, DNAI7, DNAJC22, DNALI1, DNASE1L3, DNER, DOC2A, DOCK3, DOCK5, DPP4, DPP6, DPYS, DRC11, DRC3, DSC3, DSCAML1, DSP, DTHD1, DTX3, DUSP4, E2F5, EBF4, ECM1, EDARADD, EEF1A2, EFNB3, EGFL6, EGLN3, EGR2, ELFN1, EMB, EMID1, EML5, EMX2, EN1, ENO4, ENPP1, ENPP2, ENPP5, ENTPD2, EOMES, EPB42, EPHA5, EPHB6, EPPK1, EPS8L1, EPS8L2, ERBB3, ERC2, ERICH5, ESR2, ESRP2, ESYT3, ETV7, EVPL, EYA2, EYS, EZR, FAAH2, FADS3, FAIM2, FAM110C, FAM153A, FAM221A, FAM227A, FAM227B, FAM3B, FAM43B, FANK1, FAP, FAS, FAT1, FAT2, FAT3, FAXC, FBLN2, FBXL13, FBXL16, FBXO2, FCGR3A, FCGR3B, FCHO1, FCN3, FERMT1, FGF1, FGF13, FGF18, FGF9, FGFR2, FGFR3, FHDC1, FHIP1A, FJX1, FLNC, FLRT2, FLRT3, FMN2, FNDC1, FOLH1, FOS, FOXC2, FOXF1, FRAS1, FRMD4B, FSTL3, FZD3, FZD7, GABRA2, GADL1, GAL3ST1, GALNT13, GALNT14, GALNT9, GALR1, GAS1, GAS2L2, GATA3, GATA5, GATA6, GCNT1, GDF10, GDF6, GFI1, GFPT2, GJA1, GJC2, GLB1L2, GLI1, GLI3, GLIPR2, GLIS3, GLP2R, GLS2, GLT8D2, GLYAT, GMPR, GNG2, GOLGA6L9, GOLGA7B, GOLGA8H, GOLGA8K, GPAT3, GPM6A, GPR160, GPR173, GPR174, GPR63, GPRC5A, GRAMD1C, GRB7, GREM2, GRHL1, GRIA1, GRIK5, GRIN2A, GRIN2B, GRIN2C, GRIP1, GRIP2, GSDMA, GSDME, GXYLT2, GZMA, GZMK, HAL, HAND2, HAP1, HAS1, HBA1, HBA2, HBB, HCRTR1, HEG1, HEMGN, HES1, HHIP, HHIPL1, HMCN2, HOOK1, HOXA10, HOXA9, HOXC10, HOXC4, HOXC5, HOXC6, HOXC8, HOXC9, HOXD1, HOXD3, HOXD4, HOXD8, HP, HPSE, HPSE2, HRCT1, HS3ST1, HS3ST2, HSD11B2, HSD17B13, HSD17B6, HTRA3, HYDIN, ICAM5, IDO1, IFNLR1, IGFBP2, IGFN1, IGSF3, IGSF9, IGSF9B, IL17RD, IL18, IL1R2, IL1RN, IL20RA, IL20RB, IL22RA1, IL2RA, ILDR2, INHA, INHBB, INMT, INSRR, INSYN2B, IQUB, IRX1, IRX2, IRX3, IRX5, ISL1, ITGAX, ITGB3, ITGB8, ITGBL1, ITIH5, ITLN1, ITLN2, ITPK1, JCHAIN, JPH4, KBTBD12, KCNA1, KCNA4, KCNAB1, KCNAB3, KCNH5, KCNIP3, KCNJ12, KCNJ15, KCNK1, KCNK5, KCNMA1, KCNN3, KCNQ3, KCNT2, KCTD14, KCTD16, KCTD19, KCTD8, KIAA0040, KIAA1549L, KIAA1755, KIF21A, KIF5A, KLF5, KLHDC7A, KLHL30, KLHL32, KLHL4, KLK10, KLK11, KLK5, KLK7, KNDC1, KRT18, KRT19, KRT5, KRT7, KRT79, KRT8, KY, LAG3, LAMB1, LAMB3, LAMC3, LAYN, LBP, LCNL1, LEF1, LEP, LGALS2, LGR6, LIF, LMNTD2, LMO7, LMTK3, LMX1A, LOXHD1, LOXL2, LPAR5, LRAT, LRFN5, LRP1B, LRP2, LRP5, LRRC1, LRRC15, LRRC36, LRRC3B, LRRC4B, LRRIQ1, LRRN1, LRRN2, LRRN4, LSAMP, LUZP2, LXN, LY6E, LYPD5, LYPD6, LYVE1, MAB21L1, MACC1, MAMSTR, MAN1C1, MAP1A, MAP1LC3C, MAP3K21, MAP3K9, MAPK15, MAPK8IP2, MAPT, MARCKSL1, MARCO, MATCAP2, MCAM, MCTP2, MDH1B, MEIS1, MEIS2, MELTF, MEOX1, MET, METTL24, MFAP5, MFSD2A, MGARP, MGLL, MISP, MKX, MME, MMP17, MMP2, MMP24, MMP25, MMP9, MMRN1, MRAP, MROH7, MSC, MSI1, MSLN, MST1, MST1R, MSX1, MSX2, MTMR7, MTUS2, MUC1, MUC16, MYCN, MYEOV, MYH1, MYMX, MYO18B, MYO3A, MYO5B, MYRF, NALCN, NALF1, NANOS1, NAP1L2, NCF1, NCKAP5, NCR3LG1, NDC80, NEBL, NEK5, NELL2, NEO1, NFASC, NFKBIZ, NGF, NHERF1, NHERF4, NINL, NKX3-1, NKX3-2, NMB, NMNAT2, NMUR1, NNAT, NOTCH3, NOVA1, NOX4, NPAS3, NPFFR1, NPHS1, NPNT, NPR3, NR2F1, NRCAM, NRG4, NRK, NRN1, NRXN2, NRXN3, NSG1, NSUN7, NTNG1, NTRK1, NTRK2, NUDT10, NUGGC, NUP210, NUP62CL, NWD2, OBSCN, ODAD2, OGN, OLFM2, OLFML1, OLFML2A, OSBP2, OSR1, OTOGL, P2RX6, P4HA2, PABPC1L, PALM2AKAP2, PAMR1, PANX2, PAPLN, PAPPA, PAPPA2, PARD6B, PARM1, PAX5, PCDH7, PCDHA12, PCDHAC2, PCLO, PCSK4, PCSK6, PDE10A, PDE11A, PDE4B, PDE6B, PDLIM3, PDPN, PDZK1IP1, PDZRN4, PEMT, PEX5L, PFKM, PGCKA1, PHACTR3, PHOSPHO1, PHYHIP, PIEZO2, PIP5K1B, PITPNM3, PITX2, PKD1L3, PKHD1L1, PKP1, PKP2, PLA2G7, PLAAT1, PLAAT4, PLAT, PLB1, PLBD2, PLCB1, PLD5, PLEK2, PLEKHA6, PLEKHB1, PLEKHG4B, PLLP, PLP1, PLS1, PLXNA4, PLXNB3, PNMA2, PNMA3, PNMA8A, PNMA8B, PNPLA3, PODXL, POF1B, POSTN, PPBP, PPFIA4, PPM1N, PPP1R13L, PPP2R1B, PPP2R2B, PPP2R2C, PRG4, PRKCZ, PRKG1, PRKG2, PROCR, PROKR1, PROX1, PRPH, PRR15, PRR15L, PRR16, PRRX1, PSD, PTCH2, PTGDS, PTGES, PTGFRN, PTGIS, PTGS1, PTK7, PTN, PTPRD, PTPRH, PTPRQ, PTPRT, PTPRZ1, PTX3, PWWP3B, QPCT, QPRT, RAB11FIP4, RAB17, RAB36, RAB38, RAET1E, RAET1G, RALGPS2, RAMP1, RANBP17, RANBP3L, RAP1GAP, RAPSN, RARB, RARRES1, RASD1, RASEF, RASSF10, RASSF6, RASSF7, RBFOX1, RBM20, RBP1, RBP4, RBP7, REC8, REEP1, REEP6, RELN, RERG, RFX2, RGS4, RGS7BP, RGS9, RHOU, RHOXF1, RHPN2, RIBC1, RIC3, RIMBP2, RIMS1, RIMS2, RIMS4, RIPK4, RIPOR3, RNF227, ROBO3, ROR1, ROR2, RORB, RORC, RPRM, RPS6KA6, RSPO1, RSPO3, RTN4R, RUFY4, RXRG, RYR2, S100A1, SAA1, SAA2, SAA2-SAA4, SACK1F, SALL2, SAMD11, SAMD12, SAMD15, SAMD5, SATB2, SBSPON, SCARA3, SCD5, SCEL, SCGN, SCML4, SCN2A, SCN2B, SCN3A, SCN3B, SCN4A, SCN7A, SCNN1A, SCNN1B, SCUBE1, SCUBE2, SDK2, SDR42E1, SEC14L2, SEC14L6, SECTM1, SELE, SEMA3B, SEMA3D, SEMA3E, SEMA3G, SEMA4D, SEMA5A, SERINC2, SERPINA5, SERPINE3, SERTM1, SEZ6L2, SFRP2, SGCG, SGMS2, SGO2, SGPP2, SH3TC2, SHC3, SHC4, SHISAL1, SHOX2, SHROOM2, SHROOM3, SIGLEC11, SIM1, SIX1, SIX2, SLAIN1, SLC12A8, SLC14A1, SLC16A1, SLC16A4, SLC1A2, SLC26A5, SLC27A2, SLC28A3, SLC2A12, SLC38A1, SLC38A5, SLC39A8, SLC44A3, SLC44A5, SLC4A1, SLC4A3, SLC4A4, SLC5A3, SLC6A2, SLC8A1, SLCO2A1, SLITRK5, SLPI, SMIM1, SMOC1, SMOC2, SMPD3, SMPDL3B, SMTNL2, SNCG, SORBS2, SORCS1, SORCS2, SOX6, SOX9, SPAG17, SPARC, SPEG, SPINT1, SPMIP5, SPOCD1, SPOCK2, SPTB, SPTBN2, SPX, SRCIN1, SSX2IP, ST3GAL5, ST6GAL2, STAB2, STAC, STAP2, STK26, STK31, STK33, STMN3, STYXL2, SULF1, SUSD3, SUSD5, SYN1, SYNE3, SYT17, SYT4, TBX15, TBX18, TBX5, TC2N, TCEAL2, TCF21, TCF23, TENM1, TENM2, TENM4, TF, TFAP2C, TFF3, TFPI2, TGM1, TGM2, THSD4, TIMD4, TIMP1, TINCR, TIPE3, TLCD2, TM4SF1, TM4SF19, TMC5, TMEM132B, TMEM139, TMEM151A, TMEM163, TMEM176A, TMEM184A, TMEM25, TMEM255A, TMEM26, TMEM98, TMOD1, TMPRSS3, TNC, TNFAIP6, TNFRSF10C, TNFSF14, TNFSF15, TNK1, TNMD, TNN, TNNT1, TOP6BL, TPBG, TPRG1, TRABD2A, TRAF5, TRDN, TRIM17, TRIM29, TRIM46, TRIM71, TRNP1, TRO, TRPC6, TRPM3, TSPAN2, TSPAN5, TSPOAP1, TTC22, TTC39A, TTC9, TUBB1, TUBB2A, TVP23A, TWIST1, UBASH3A, UBE2L5, UBXN10, UNC13C, UPK1B, UPK3B, VANGL2, VAT1L, VCAN, VENTX, VIPR1, VIPR2, VSIG10L2, VSNL1, VTN, WDR17, WDR86, WEE1, WHRN, WNK2, WNK4, WNT10A, WNT2, WNT2B, WNT4, WNT5A, WNT6, WT1, WWC1, XG, XPNPEP2, ZBTB7C, ZC2HC1C, ZC3H12B, ZDHHC11B, ZFPM2, ZNF185, ZNF334, ZNF483, ZNF541, ZNF711, ZNF831, ZNF98

Column: 40364_2025_857_MOESM1_ESM.xlsx-Table_S8-Unnamed_1
Genes (1142): ABCB1, ABCB4, ABCD2, ABHD12B, ACOT11, ACOT4, ACP3, ACSM3, ACTN2, ADAM12, ADAMTS16, ADAMTS17, ADAMTS18, ADAMTS3, ADAMTS4, ADAMTSL3, ADARB2, ADD2, ADGRB1, ADGRD1, ADGRG2, ADGRG3, ADGRG6, ADGRL3, ADH1C, ADORA3, ADRA2A, AFF3, AGRN, AJUBA, AKAP6, AKR1B15, AKR1C1, AKR1C2, AKR1C3, ALAS2, ALDH1A2, ALDH3A1, ALDH3B1, ALDOC, ALG1L2, ALOX15, ALPK2, ALPK3, ALPL, AMMECR1, AMN, ANGPT4, ANGPTL4, ANGPTL5, ANGPTL7, ANGPTL8, ANKRD13B, ANKRD30A, ANKRD30B, ANKS1B, ANLN, ANO3, ANO9, ANPEP, ANXA5, ANXA8, ANXA8L1, ANXA9, AOC2, AOX1, AP1G2, AP3B2, APLP1, APOB, AQP9, AR, ARAP2, ARC, ARFGEF3, ARHGAP44, ARHGEF16, ARHGEF25, ARHGEF4, ARL4D, ARNT2, ARSI, ARSJ, ART4, ASPG, ASPHD1, ASTN1, ATP1B1, ATP2B1, ATP7B, ATRNL1, AXIN2, B3GALT2, B3GNT7, B4GALNT3, B4GALNT4, B9D1, BAIAP2, BARX1, BCAS4, BCHE, BCO2, BEAN1, BEGAIN, BEX2, BHMT2, BICC1, BICDL1, BLID, BMP3, BMP5, BMP6, BMP7, BMP8A, BMP8B, BMPR1B, BNC1, BNC2, BOC, BRINP2, BRSK1, BTNL9, C10orf105, C17orf107, C1QB, C2, C3, C3orf52, C4A, C4B, C7, CA11, CA13, CA3, CABP1, CACNA1D, CACNA1G, CACNA2D1, CACNA2D3, CACNB2, CADM2, CALHM5, CAMSAP3, CAPN11, CARD14, CARMIL1, CARMIL2, CARNS1, CBLN1, CBLN2, CBLN4, CCBE1, CCDC107, CCDC110, CCDC120, CCDC170, CCDC40, CCDC74B, CCDC8, CCDC85C, CCL19, CCL21, CCL22, CCN4, CCN5, CCND1, CCR5, CCR7, CD200, CD207, CD244, CD248, CD300LB, CD300LG, CD36, CD7, CD8A, CD8B, CDC42BPG, CDCA7L, CDCP1, CDH1, CDH20, CDH23, CDH3, CDK18, CDK20, CDKL2, CDON, CELSR1, CEMIP, CENPW, CES1, CETP, CFAP119, CFAP20DC, CFAP43, CFAP46, CFAP54, CFAP57, CFAP91, CFB, CFI, CFTR, CGN, CGNL1, CHD5, CHDH, CHI3L2, CHIT1, CHODL, CHST4, CIDEC, CILP, CIMAP3, CLCA2, CLDN1, CLDN11, CLDN15, CLEC3B, CLEC4F, CLIC3, CLIC5, CLIC6, CLMP, CLVS1, CMYA5, CNKSR2, CNNM1, CNTN3, CNTN4, COBL, COL11A1, COL15A1, COL17A1, COL21A1, COL22A1, COL4A1, COL4A2, COL4A5, COL4A6, COL5A3, COL6A6, COL9A2, COL9A3, COLGALT2, CPA4, CPB1, CPE, CPM, CPNE5, CPO, CPT1C, CPZ, CRACD, CRACDL, CRB2, CRHBP, CRISPLD1, CRLF1, CRMP1, CSDC2, CSMD1, CSPG4, CSTA, CTHRC1, CTXN1, CXADR, CXCL1, CXCL14, CXCR2, CXCR3, CYBB, CYP26B1, CYP2A6, CYP2B6, CYP2J2, CYP2S1, CYP39A1, CYP3A5, CYP4A11, CYS1, CYSLTR2, DACT2, DAPK1, DCDC1, DEFB132, DEPTOR, DES, DGAT1, DGAT2, DGKI, DHRS11, DHRS9, DIAPH3, DIO2, DIRAS1, DIRAS3, DISP1, DISP2, DKK2, DLEC1, DLG2, DLGAP2, DMGDH, DMKN, DMRT2, DNAH11, DNAH5, DNAH6, DNAH7, DNAI7, DNAJC22, DNALI1, DNASE1L3, DNER, DOC2A, DOCK3, DOCK5, DPP4, DPP6, DPYS, DRC11, DRC3, DSC3, DSCAML1, DSP, DTHD1, DTX3, DUSP4, E2F5, EBF4, ECM1, EDARADD, EEF1A2, EFNB3, EGFL6, EGLN3, EGR2, ELFN1, EMB, EMID1, EML5, EMX2, EN1, ENO4, ENPP1, ENPP2, ENPP5, ENTPD2, EOMES, EPB42, EPHA5, EPHB6, EPPK1, EPS8L1, EPS8L2, ERBB3, ERC2, ERICH5, ESR2, ESRP2, ESYT3, ETV7, EVPL, EYA2, EYS, EZR, FAAH2, FADS3, FAIM2, FAM110C, FAM153A, FAM221A, FAM227A, FAM227B, FAM3B, FAM43B, FANK1, FAP, FAS, FAT1, FAT2, FAT3, FAXC, FBLN2, FBXL13, FBXL16, FBXO2, FCGR3A, FCGR3B, FCHO1, FCN3, FERMT1, FGF1, FGF13, FGF18, FGF9, FGFR2, FGFR3, FHDC1, FHIP1A, FJX1, FLNC, FLRT2, FLRT3, FMN2, FNDC1, FOLH1, FOS, FOXC2, FOXF1, FRAS1, FRMD4B, FSTL3, FZD3, FZD7, GABRA2, GADL1, GAL3ST1, GALNT13, GALNT14, GALNT9, GALR1, GAS1, GAS2L2, GATA3, GATA5, GATA6, GCNT1, GDF10, GDF6, GFI1, GFPT2, GJA1, GJC2, GLB1L2, GLI1, GLI3, GLIPR2, GLIS3, GLP2R, GLS2, GLT8D2, GLYAT, GMPR, GNG2, GOLGA6L9, GOLGA7B, GOLGA8H, GOLGA8K, GPAT3, GPM6A, GPR160, GPR173, GPR174, GPR63, GPRC5A, GRAMD1C, GRB7, GREM2, GRHL1, GRIA1, GRIK5, GRIN2A, GRIN2B, GRIN2C, GRIP1, GRIP2, GSDMA, GSDME, GXYLT2, GZMA, GZMK, HAL, HAND2, HAP1, HAS1, HBA1, HBA2, HBB, HCRTR1, HEG1, HEMGN, HES1, HHIP, HHIPL1, HMCN2, HOOK1, HOXA10, HOXA9, HOXC10, HOXC4, HOXC5, HOXC6, HOXC8, HOXC9, HOXD1, HOXD3, HOXD4, HOXD8, HP, HPSE, HPSE2, HRCT1, HS3ST1, HS3ST2, HSD11B2, HSD17B13, HSD17B6, HTRA3, HYDIN, ICAM5, IDO1, IFNLR1, IGFBP2, IGFN1, IGSF3, IGSF9, IGSF9B, IL17RD, IL18, IL1R2, IL1RN, IL20RA, IL20RB, IL22RA1, IL2RA, ILDR2, INHA, INHBB, INMT, INSRR, INSYN2B, IQUB, IRX1, IRX2, IRX3, IRX5, ISL1, ITGAX, ITGB3, ITGB8, ITGBL1, ITIH5, ITLN1, ITLN2, ITPK1, JCHAIN, JPH4, KBTBD12, KCNA1, KCNA4, KCNAB1, KCNAB3, KCNH5, KCNIP3, KCNJ12, KCNJ15, KCNK1, KCNK5, KCNMA1, KCNN3, KCNQ3, KCNT2, KCTD14, KCTD16, KCTD19, KCTD8, KIAA0040, KIAA1549L, KIAA1755, KIF21A, KIF5A, KLF5, KLHDC7A, KLHL30, KLHL32, KLHL4, KLK10, KLK11, KLK5, KLK7, KNDC1, KRT18, KRT19, KRT5, KRT7, KRT79, KRT8, KY, LAG3, LAMB1, LAMB3, LAMC3, LAYN, LBP, LCNL1, LEF1, LEP, LGALS2, LGR6, LIF, LMNTD2, LMO7, LMTK3, LMX1A, LOXHD1, LOXL2, LPAR5, LRAT, LRFN5, LRP1B, LRP2, LRP5, LRRC1, LRRC15, LRRC36, LRRC3B, LRRC4B, LRRIQ1, LRRN1, LRRN2, LRRN4, LSAMP, LUZP2, LXN, LY6E, LYPD5, LYPD6, LYVE1, MAB21L1, MACC1, MAMSTR, MAN1C1, MAP1A, MAP1LC3C, MAP3K9, MAPK15, MAPK8IP2, MAPT, MARCKSL1, MARCO, MATCAP2, MCAM, MCTP2, MDH1B, MEIS1, MEIS2, MELTF, MEOX1, MET, METTL24, MFAP5, MFSD2A, MGARP, MGLL, MISP, MKX, MME, MMP17, MMP2, MMP24, MMP25, MMP9, MMRN1, MRAP, MROH7, MSC, MSI1, MSLN, MST1, MST1R, MSX1, MSX2, MTMR7, MTUS2, MUC1, MUC16, MYCN, MYEOV, MYH1, MYO18B, MYO3A, MYO5B, MYRF, NALCN, NALF1, NANOS1, NAP1L2, NCF1, NCKAP5, NCR3LG1, NDC80, NEBL, NEK5, NELL2, NEO1, NFASC, NFKBIZ, NGF, NHERF1, NHERF4, NINL, NKX3-1, NKX3-2, NMB, NMNAT2, NMUR1, NNAT, NOTCH3, NOVA1, NOX4, NPAS3, NPFFR1, NPHS1, NPNT, NPR3, NR2F1, NRCAM, NRG4, NRK, NRN1, NRXN2, NRXN3, NSG1, NSUN7, NTNG1, NTRK1, NTRK2, NUDT10, NUGGC, NUP210, NUP62CL, NWD2, OBSCN, ODAD2, OGN, OLFM2, OLFML1, OLFML2A, OSBP2, OSR1, OTOGL, P2RX6, P4HA2, PABPC1L, PALM2AKAP2, PAMR1, PANX2, PAPLN, PAPPA, PAPPA2, PARD6B, PARM1, PAX5, PCDH7, PCDHA12, PCDHAC2, PCLO, PCSK4, PCSK6, PDE10A, PDE11A, PDE4B, PDE6B, PDLIM3, PDPN, PDZK1IP1, PDZRN4, PEMT, PEX5L, PFKM, PGCKA1, PHACTR3, PHOSPHO1, PHYHIP, PIEZO2, PIP5K1B, PITPNM3, PITX2, PKD1L3, PKHD1L1, PKP1, PKP2, PLA2G7, PLAAT1, PLAAT4, PLAT, PLB1, PLBD2, PLCB1, PLD5, PLEK2, PLEKHA6, PLEKHB1, PLEKHG4B, PLLP, PLP1, PLS1, PLXNA4, PLXNB3, PNMA2, PNMA3, PNMA8A, PNMA8B, PNPLA3, PODXL, POF1B, POSTN, PPBP, PPFIA4, PPM1N, PPP1R13L, PPP2R1B, PPP2R2B, PPP2R2C, PRG4, PRICKLE4, PRKCZ, PRKG1, PRKG2, PROCR, PROKR1, PROX1, PRPH, PRR15, PRR15L, PRR16, PRRX1, PSD, PTCH2, PTGDS, PTGES, PTGFRN, PTGIS, PTGS1, PTK7, PTN, PTPRD, PTPRH, PTPRQ, PTPRT, PTPRZ1, PTX3, PWWP3B, QPCT, QPRT, RAB11FIP4, RAB17, RAB36, RAB38, RAET1E, RAET1G, RALGPS2, RAMP1, RANBP17, RANBP3L, RAP1GAP, RAPSN, RARB, RARRES1, RASD1, RASEF, RASSF10, RASSF6, RASSF7, RBFOX1, RBM20, RBP1, RBP4, RBP7, REC8, REEP1, REEP6, RELN, RERG, RFLNA, RFX2, RGS4, RGS7BP, RGS9, RHOU, RHOXF1, RHPN2, RIBC1, RIC3, RIMBP2, RIMS1, RIMS2, RIMS4, RIPK4, RIPOR3, ROBO3, ROR1, ROR2, RORB, RORC, RPRM, RPS6KA6, RSPO1, RSPO3, RTN4R, RUFY4, RXRG, RYR2, S100A1, SAA1, SAA2, SAA2-SAA4, SACK1F, SALL2, SAMD11, SAMD12, SAMD15, SAMD5, SATB2, SBSPON, SCARA3, SCD5, SCEL, SCGN, SCML4, SCN2A, SCN2B, SCN3A, SCN3B, SCN4A, SCN7A, SCNN1A, SCNN1B, SCUBE1, SCUBE2, SDK2, SDR42E1, SEC14L2, SEC14L6, SECTM1, SELE, SEMA3B, SEMA3D, SEMA3E, SEMA3G, SEMA4D, SEMA5A, SERINC2, SERPINA5, SERPINE3, SERTM1, SEZ6L2, SFRP2, SGCG, SGMS2, SGO2, SGPP2, SH3TC2, SHC3, SHC4, SHISAL1, SHOX2, SHROOM2, SHROOM3, SIGLEC11, SIM1, SIX1, SIX2, SLAIN1, SLC12A8, SLC14A1, SLC16A1, SLC16A4, SLC1A2, SLC26A5, SLC27A2, SLC28A3, SLC2A12, SLC38A1, SLC38A5, SLC39A8, SLC44A3, SLC44A5, SLC4A1, SLC4A3, SLC4A4, SLC5A3, SLC6A2, SLC8A1, SLCO2A1, SLITRK5, SLPI, SMIM1, SMOC1, SMOC2, SMPD3, SMPDL3B, SMTNL2, SNCG, SORBS2, SORCS1, SORCS2, SOX6, SOX9, SPAG17, SPARC, SPEG, SPINT1, SPMIP5, SPOCD1, SPOCK2, SPTB, SPTBN2, SPX, SRCIN1, SSX2IP, ST3GAL5, ST6GAL2, STAB2, STAC, STAP2, STK26, STK31, STK33, STMN3, SULF1, SUSD3, SUSD5, SYN1, SYNE3, SYT17, SYT4, TBX15, TBX18, TBX5, TC2N, TCEAL2, TCF21, TCF23, TENM1, TENM2, TENM4, TF, TFAP2C, TFF3, TFPI2, TGM1, TGM2, THSD4, TIMD4, TIMP1, TINCR, TIPE3, TLCD2, TM4SF1, TM4SF19, TMC5, TMEM132B, TMEM139, TMEM151A, TMEM163, TMEM176A, TMEM184A, TMEM25, TMEM255A, TMEM26, TMEM98, TMOD1, TMPRSS3, TNC, TNFAIP6, TNFRSF10C, TNFSF14, TNFSF15, TNK1, TNMD, TNN, TNNT1, TOP6BL, TPBG, TPRG1, TRABD2A, TRAF5, TRDN, TRIM17, TRIM29, TRIM46, TRIM71, TRNP1, TRO, TRPC6, TRPM3, TSPAN2, TSPAN5, TSPOAP1, TTC22, TTC39A, TTC9, TUBB1, TUBB2A, TVP23A, TWIST1, UBASH3A, UBE2L5, UBXN10, UNC13C, UPK1B, UPK3B, VANGL2, VAT1L, VCAN, VENTX, VIPR1, VIPR2, VSNL1, VTN, WDR17, WDR86, WEE1, WHRN, WNK2, WNK4, WNT10A, WNT2, WNT2B, WNT4, WNT5A, WNT6, WT1, WWC1, XG, XPNPEP2, ZBTB7C, ZC2HC1C, ZC3H12B, ZDHHC11B, ZFPM2, ZNF185, ZNF334, ZNF483, ZNF541, ZNF711, ZNF831, ZNF98
